Source: Rummagene, which extracts columns of genes from supplementary tables. Genes are given as human symbols even where the study used another organism, and not in the table's order.

Genes (7): FOXO3 MMP1 MMP3 MMP7 MMP9 TIMP1 YTHDF2
Column: 18_2024_5503_MOESM2_ESM.docx-2-Genes

Genes (5): MMP1 MMP3 MMP7 MMP9 TIMP1
Column: 18_2024_5503_MOESM2_ESM.docx-4-Genes

Genes (20): CAV1 CCN1 CYBB FBN1 FOXO3 LCN2 MMP1 MMP3 MMP7 MMP9 MT-CO1 NOX1 OGN PGAM1 PLCG2 PLIN2 PRG4 RLN3 TIMP1 YTHDF2
Column: 18_2024_5503_MOESM2_ESM.docx-5-Proteins

Genes (109): ABCG1 ACADM AGO2 AHCYL1 AKR1D1 AP1M2 APOL1 ARF1 ARRB2 ATP6V1B1 BCL2 CABIN1 CABP1 CABP5 CALM1 CALM3 CARHSP1 CBR3 CCT5 CES1 CETN1 CHD4 CNGA1 COMP COPS3 CSH2 CSNK1G2 CUX2 DCTN2 DDIT3 DDX5 DIO2 DLD DLG3 DOCK11 DPH1 DSC1 DUOX1 ECI2 EVX1 FABP2 FOXO3 FUT4 GALT GBE1 GCNT1 GDI2 GGNBP2 GGT6 GLB1 GNAT2 GNB1 GPT2 GRB2 GRK6 GRM5 GRM7 GTPBP2 GUCA1B HSPA9 ISCA1 KCNH2 KCNQ2 LCP1 MYL1 MYOD1 NMT1 NOS2 NRP1 NUDT2 OCM2 ORMDL2 OTX1 OTX2 PAK2 PANK2 PDIA3 PDPK1 PGAM1 PGAP6 PGM1 PHKA2 PIP4K2B PLCB3 PLCE1 PLCG1 PLXDC2 PPP2R1A PRDX1 PROK2 PRPS1 PSMD2 PSMF1 PTGS2 PYGB RBBP4 RDH12 RGS9 RPL8 RTP3 SMPD2 STRIP2 TGM2 UCHL1 UGT8 ULK3 USP4 VAMP3 VDAC3
Column: 18_2024_5503_MOESM2_ESM.docx-6-Proteins

Paper: PMC11615171
